Paper: PMC3988380
Source: Rummagene, which extracts columns of genes from supplementary tables. Genes are given as human symbols even where the study used another organism, and not in the table's order.

Column: fonc-04-00075.nxml--Gene_symbol
Caption: fragment (originating from HEY cell line) as a positive control. The primers used for **1**  Human oligonucleotide primer sequences for quantitative real-time PCRRNA18SPOU5F1(OCT4A)IL6IL6RIL6ST(gp130)CXCR4MMP2MMP9
Genes (7): CXCR4, IL6, IL6R, IL6ST, MMP2, MMP9, POU5F1
